Paper: PMC3487223
Gene lists read by software from the paper's tables and supplementary files (Rummagene). Names were converted to human gene symbols, whatever the organism studied; row order is not kept.

Column: fendo-03-00130.nxml--DA_depletion_or_receptor_blockage
Caption: enrichment analysis identified a number gene set targets for MPTP-mediated DA depletion and SKF **3**  Sub-network enrichment analysis groupings of genes identified as being regulated by dopamineINSSTAT3PGRSP1NR3C1JUNAKT1CEBPASMADIGF1SMAD3HGFSRCCytokineHIF1API3KNF−kBTP53Jun/FosSTATCTNNB1PKCIL-6EndotoxinIL-1βIFNGTNFEP300TGFB1LEPVitamin DGAPDHHDLAPPMyosinTubulinATPTrypsinGST
Genes (107): A2M ABCF2 ABHD12 ACTA1 ACTB ACTR2 AGT AK3 ALDH7A1 ALDOC APOA4 APOE ASF1B BCKDK BLCAP C1QL4 C3 CCDC47 CEBPB CIAPIN1 CKB CKM CLDN23 CSDE1 CUBN CXXC1 CYP19A1 DNASE1L3 DPF2 EEF1G EIF2S1 EPDR1 EPHA7 FKBP1A FN1 FTH1 GAPDH GGCT GLUL GNPAT GPX3 GRN HDLBP HECTD1 HK1 HSD17B10 HSD17B12 HSP90AB1 KDM6B LMO3 LRPPRC LRRC58 LRRFIP1 LXN MACROH2A2 MAP3K7 MARK4 MCCC2 MDH1 MID1IP1 MPHOSPH6 MPP1 MRPL19 MRPL20 MSL1 MYC MYL11 NCK2 NELFCD NELL2 NLRC3 NR1D2 NSUN2 PDCL3 PNP PSMA5 PSMC1 PSMD4 PTGDS RBP4 RGCC RPL13 RPL27A RPS27 SC5D SERINC1 SH3GL1 SLC29A1 SLC2A7 SSR4 STARD4 SULT1A1 SURF4 TALDO1 TNNC2 TPI1 TSPAN9 TTR TUBA1B TUBB4B U2AF1 VIM VPS13C VPS4A WWP1 ZC3H7B ZNF782

Column: fendo-03-00130.nxml--Gene_set_seed
Genes (27): AKT1 APP ATP8A2 CEBPA CTNNB1 EP300 GAPDH HGF HIF1A HSD11B1 IFNG IGF1 IL6 INS JUN LEP NR3C1 PGR PRRT2 SMAD3 SOAT1 SP1 SRC STAT3 TGFB1 TNF TP53
